Gene lists read by software from the paper's tables and supplementary files (Rummagene). Names were converted to human gene symbols, whatever the organism studied; row order is not kept.

Genes (6): NLRP1, NLRC4, NLRP6, NLRP3, NLRP12, AIM2
Column: ijmsv17p2200.nxml--Gene
Caption: for 5 s and 60 °C for 34 s and with 95 °C for **1**  Primers of inflammasomes (5'-3')NLRP1NLRP3NLRC4NLRP6NLRP12AIM2β-actin

Paper: PMC7484668
